Paper: PMC11389979
Gene lists read by software from the paper's tables and supplementary files (Rummagene). Names were converted to human gene symbols, whatever the organism studied; row order is not kept.

Column: jp3c07421_si_001.pdf-1-Subunit
Genes (6): MT-ND1, MT-ND2, MT-ND3, MT-ND4L, MT-ND4, MT-ND5
